Gene lists read by software from the paper's tables and supplementary files (Rummagene). Names were converted to human gene symbols, whatever the organism studied; row order is not kept.

Genes (7): NEUROD1, SOX2, TUBB3, NES, NANOG, MAP2, NEUROG1
Column: 41467_2023_38049_MOESM4_ESM.xlsx-Figure_2-Unnamed_15

Genes (59): PHB1, FARSA, CBX3, DDX18, MCM5, GNL3, MYBBP1A, HSPE1, PRMT3, GRWD1, EXOSC5, SLC19A1, IPO4, HSPD1, MPHOSPH10, PES1, RABEPK, RRP9, AIMP2, FASTKD4, NOP56, LAS1L, UNG, SLC29A2, PA2G4, DUSP2, NOP2, UTP20, MRTO4, NIP7, NPM1, RCL1, PLK4, WDR43, TFB2M, PPAN, SRM, PLK1, IMP4, GLS, SORD, DCTPP1, NOP16, NOLC1, CDK4, RRP12, NOC4L, PUS1, SUPV3L1, BYSL, TMEM97, TCOF1, MAP3K6, MYC, PPRC1, NDUFAF4, WDR74, HK2, MCM4
Column: 41467_2023_38049_MOESM4_ESM.xlsx-Figure_3-Unnamed_1

Genes (10): NIP7, TP53, NOP16, MYC, NOP56, TUBB3, DDX18, AIMP2, SOX2, GLS
Column: 41467_2023_38049_MOESM4_ESM.xlsx-Figure_3-Unnamed_19

Paper: PMC10154337
